Paper: PMC10882713
Source: Rummagene, which extracts columns of genes from supplementary tables. Genes are given as human symbols even where the study used another organism, and not in the table's order.

Column: Table_1.docx-0-Genes_n_291
Genes (37): ABCC1, ACACA, ACO1, ACSF2, ACSL1, ACSL3, ACSL4, ACSL5, ACSL6, ACVR1B, AGPAT3, AIFM2, AKR1C1, AKR1C2, AKR1C3, ALB, ALOX12, ALOX12B, ALOX15, ALOX15B, ALOX5, ALOXE3, ANGPTL7, ANO6, ARRDC3, ASNS, ATF3, ATF4, ATG13, ATG16L1, ATG3, ATG4D, ATG5, ATG7, ATM, ATP5MC3, BMAL1

Column: Table_1.docx-0-Genes_n_291_1
Genes (36): ATP6V1G2, AURKA, BACH1, BAP1, BECN1, BID, BNIP3, BRD4, CA9, CAPG, CARS1, CAV1, CBS, CD44, CDKN1A, CDKN2A, CDO1, CEBPG, CFTR, CHAC1, CHMP5, CHMP6, CISD1, CISD2, CP, CRYAB, CS, CXCL2, CYBB, DDIT3, DDIT4, DNAJB6, DPP4, DRD4, DRD5, DUOX1

Column: Table_1.docx-0-Genes_n_291_2
Genes (35): DUOX2, DUSP1, EGFR, EGLN1, EGLN2, EIF2AK4, EIF2S1, ELAVL1, EMC2, ENPP2, EPAS1, FADS2, FANCD2, FBXW7, FDFT1, FH, FLT3, FTH1, FTL, FTMT, G3BP1, G6PD, GABARAPL1, GABARAPL2, GABPB1, GCH1, GCLC, GCLM, GDF15, GLS2, GOT1, GPT2, GPX2, GPX4, GSS

Column: Table_1.docx-0-Genes_n_291_3
Genes (34): HAMP, HAVCR1, HBA1, HELLS, HERPUD1, HIC1, HIF1A, HILPDA, HMGB1, HMGCR, HMOX1, HNF4A, HRAS, HSBP1, HSD17B11, HSF1, HSPA5, HSPB1, IDH1, IFNG, IL33, IL6, IREB2, ISCU, ITGA6, JDP2, JUN, KEAP1, KLHL24, KRAS, LAMP2, LONP1, LOX, LPCAT3

Column: Table_1.docx-0-Genes_n_291_4
Genes (29): LPIN1, LURAP1L, MAFG, MAP1LC3A, MAP1LC3B, MAP1LC3C, MAP3K5, MAPK1, MAPK14, MAPK3, MAPK8, MAPK9, MDM2, MIF, MIOX, MT1G, MT3, MTDH, MTOR, MUC1, MYB, MYC, NCF2, NCOA4, NF2, NFE2L2, NFS1, NGB, NNMT

Column: Table_1.docx-0-Genes_n_291_5
Genes (38): NOS2, NOX1, NOX3, NOX4, NOX5, NQO1, NRAS, OTUB1, OXSR1, PANX1, PCBP1, PCBP2, PCK2, PEBP1, PGD, PHKG2, PIK3CA, PLIN2, PLIN4, PML, PRDX1, PRDX6, PRKAA1, PRKAA2, PRNP, PROM2, PSAT1, PTGS2, RB1, RELA, RGS4, RIPK1, RPL8, RRM2, SAT1, SAT2, SCD, SCP2

Column: Table_1.docx-0-Genes_n_291_6
Genes (36): SELENOS, SESN2, SETD1B, SIRT1, SLC11A2, SLC1A4, SLC1A5, SLC2A1, SLC2A12, SLC2A14, SLC2A3, SLC2A6, SLC2A8, SLC38A1, SLC39A14, SLC39A8, SLC3A2, SLC40A1, SLC7A11, SLC7A5, SNX4, SOCS1, SP1, SQLE, SQSTM1, SRC, SRXN1, STAT3, STEAP3, STMN1, TF, TFAP2C, TFR2, TFRC, TGFBR1, TLR4

Column: Table_1.docx-0-Genes_n_291_7
Genes (25): TMBIM4, TNFAIP3, TP53, TP63, TRIB3, TSC22D3, TUBE1, TXNIP, TXNRD1, UBC, ULK1, ULK2, VDAC2, VDAC3, VEGFA, VLDLR, WIPI1, WIPI2, XBP1, YWHAE, YY1AP1, ZEB1, ZFP36, ZFP69B, ZNF419

Column: Table_2.docx-0-Genes
Genes (8): ATF3, BNIP3, DDIT4, LPIN1, NOS2, NQO1, SLC2A1, SLC2A6

Column: Table_3.docx-0-Protein
Genes (5): ATF3, DDIT4, NOS2, NQO1, SLC2A1
